Paper: PMC11387597
Source: Rummagene, which extracts columns of genes from supplementary tables. Genes are given as human symbols even where the study used another organism, and not in the table's order.

Column: mmc2.xlsx-Sheet2-Unnamed_0
Genes (61): BLVRB, PICALM, FTH1, SLC25A39, APC, USP15, CLCN3, BNIP3L, ACSL5, ADI1, ATP6V0E1, TFRC, GPX4, CCND1, TFF1, UBC, ATP6V0B, BSG, BMP2K, GLRX5, B2M, GAPVD1, MARK3, CYP51A1, HSPA9, HIF1A, EIF2AK1, G6PD, AOX1, ARHGEF12, ABCE1, PPAT, SLC39A14, PRIM2, ACO1, CYP20A1, EPB41, ATP6V1C1, ABCD3, SAT1, ACSL4, MOCOS, CAND1, UBB, GMPS, FBXO34, PGRMC2, BRIP1, CDKAL1, CLTC, DPYD, NEDD8, NDUFS8, NNT, ATP6V0A2, SLC38A1, NEK7, RRM2, LRP10, DNA2, HDGF

Column: mmc2.xlsx-Sheet2-FTH1; mmc2.xlsx-Sheet2-FTH1_1
Genes (60): NEDD8, ATP6V1C1, DNA2, GLRX5, NDUFS8, SLC38A1, HIF1A, BNIP3L, TFF1, ACO1, MARK3, PGRMC2, ABCE1, SLC25A39, EIF2AK1, TFRC, NNT, BLVRB, SAT1, CLTC, UBB, EPB41, USP15, CCND1, G6PD, GPX4, BRIP1, GAPVD1, MOCOS, ACSL5, BSG, GMPS, HSPA9, CYP51A1, B2M, CLCN3, CYP20A1, CAND1, ACSL4, APC, PICALM, SLC39A14, PRIM2, FTH1, RRM2, ATP6V0B, ATP6V0A2, PPAT, HDGF, ARHGEF12, LRP10, FBXO34, AOX1, NEK7, BMP2K, UBC, ADI1, CDKAL1, ATP6V0E1, DPYD

Column: mmc2.xlsx-Anemia-MT-ND1; mmc2.xlsx-Anemia-Unnamed_2
Genes (14): NDUFS3, NDUFS1, NDUFA13, NDUFA2, NDUFS4, NDUFB6, NDUFV1, NDUFS2, NDUFS7, NDUFA6, NDUFA1, NDUFAB1, NDUFS8, NDUFA9

Column: mmc2.xlsx-Fe_List_from_Dr_Fraley-Gene_Name
Genes (6): PARP1, FTH1, HSP90AB1, HSP90AA1, SAT1, HIF1A

Column: mmc2.xlsx-GSEA_Sequestering_of_Iron_Ion-Gene
Genes (6): FTHL17, SRI, FTL, FTH1, FTMT, LCN2

Column: mmc2.xlsx-GSEA_Fe_UptakeTransport-Gene_Symbol_Gene_Symbol
Genes (57): NEDD8, TFR2, ATP6V1B1, ATP6V0A1, UBA52, ATP6V1H, STEAP2, CUL1, LCN2, ATP6V0E2, TF, CAND1, ATP6V1A, SKP1, ABCG2, HFE, UBC, ATP6V1G3, TCIRG1, SLC46A1, ATP6V0A4, GLRX3, HEPH, ATP6V0D2, ATP6V0D1, ATP6V1G1, RPS27A, FTL, FTH1, MCOLN1, ACO1, ATP6V1E1, CP, CYBRD1, ATP6V0B, FLVCR1, ATP6AP1, HMOX2, SLC22A17, ATP6V1E2, ATP6V1C2, ATP6V1D, IREB2, ATP6V1F, SLC11A2, ATP6V1B2, ATP6V1C1, STEAP3, UBB, ATP6V0A2, FTMT, HMOX1, ATP6V0C, FBXL5, SLC40A1, ATP6V0E1, TFRC

Column: mmc2.xlsx-GSEA_Fe_UptakeTransport-Gene_Name
Genes (58): ATP6V0B, ATP6V0A1, ATP6V0E1, ATP6V1B1, FTL, CYBRD1, ATP6V1F, SLC22A17, SKP1, ATP6V1E1, ATP6V1G2, UBA52, ATP6V0E2, UBB, IREB2, ATP6AP1, CP, ATP6V0A4, GLRX3, TFR2, HMOX2, TFRC, NEDD8, ATP6V1C1, ATP6V1A, ATP6V0D1, HMOX1, RPS27A, TF, ATP6V1G1, FLVCR1, ATP6V1G3, SLC40A1, MCOLN1, HEPH, ATP6V1H, ATP6V0C, ATP6V1E2, ATP6V0D2, CAND1, ABCG2, FTH1, ATP6V1D, UBC, TCIRG1, ATP6V1C2, FTMT, LCN2, HFE, ATP6V1B2, STEAP2, SLC46A1, STEAP3, ATP6V0A2, SLC11A2, CUL1, FBXL5, ACO1

Column: mmc3.xlsx-Table_S2_-_RhoGTPase_and_actin-Gene
Genes (146): ECT2, C1QBP, NUP98, MSI2, ANLN, STK38, DST, PTK2, DIAPH3, TMOD3, TPM4, CCT6A, CDC42BPA, CLIP1, CENPU, RACGAP1, MAPK14, XPO1, CTNNB1, CCT2, RAC1, NUF2, TRIO, YWHAZ, SPTAN1, ARPC3, LMNB1, PICALM, LIMA1, ZW10, PAFAH1B1, BUB3, PPP1R12A, RAC2, BAIAP2L1, DIAPH1, ARPC1A, ARHGAP10, KDM1A, SRRM1, TMEM59, YWHAE, NUP133, CDC37, DSG2, ANKLE2, CKB, ACTR2, PAK2, ACTG1, KIDINS220, CLTC, PGRMC2, RBMX, MAPK1, RND3, MYO6, MYO1B, CCT3, CALM1, CFL1, KCTD3, SWAP70, ARAP2, PPP1CC, CCT5, NUDC, CKAP5, NUP37, MCAM, TCP1, ARHGAP11A, MYL6, MYO5A, MYO19, MYH10, RASAL2, ARPC2, SH3RF1, PPP2CA, ARHGEF28, RCC2, CCT8, DYNC1H1, TRIP10, SPDL1, TPM3, COPS2, DSN1, FAM91A1, CUL3, FNBP1, ERCC6L, MTMR1, ACBD5, BUB1, MTR, TFRC, TMPO, PHIP, HSP90AB1, RNF20, HNRNPC, CENPO, KNL1, CDC42BPB, MYO9A, SPTBN1, BUB1B, DDX39B, DOCK1, NCKAP1, HSP90AA1, PKN2, AHCTF1, KIF2A, CENPF, LBR, WASHC4, KNTC1, RANBP2, CTNNA1, ROCK2, FNBP1L, CYBA, PPP2R5E, CEP97, VIM, CDCA8, ARHGEF12, AREG, ERBIN, KIF2C, NUP43, KIF5B, STIP1, MYO9B, ARHGDIB, KIF14, MYL12A, KTN1, CTTN, DYNLL1, CCT4, WASF1, MAD2L1

Column: mmc4.xlsx-Sheet1-Gene
Genes (61): CDKAL1, CYP20A1, ABCE1, SLC25A39, ACSL5, MARK3, ARHGEF12, GMPS, NEK7, ACO1, SLC38A1, CYP51A1, CLCN3, EIF2AK1, LRP10, MOCOS, BNIP3L, PGRMC2, DNA2, NDUFS8, HIF1A, BSG, HSPA9, ATP6V0A2, AOX1, ATP6V0E1, GLRX5, B2M, UBB, GPX4, HDGF, APC, CCND1, CAND1, UBC, EPB41, SAT1, RRM2, FBXO34, BMP2K, BLVRB, TFF1, ACSL4, NEDD8, CLTC, ATP6V1C1, PPAT, USP15, DPYD, PRIM2, TFRC, PICALM, TMSB4X, BRIP1, GAPVD1, ATP6V0B, NNT, FTH1, SLC39A14, G6PD, ADI1

Column: mmc5.csv--Gene
Genes (46): SLC25A4, COX6B1, FBP1, NDUFB4, MT-ND5, MT-CO2, BCAT1, ATP5MC3, ATP5PD, ATP5MC1, GOT2, NDUFS8, UQCRB, MT-ND2, UQCRQ, COXFA4, ATP5PB, LDHB, SLC38A1, SLC16A7, COX4I1, FH, HK1, MT-CO1, COX5A, GAPDH, SLC16A3, NDUFAF3, PKM, UQCRH, G6PD, LDHA, TALDO1, NDUFB5, COX7C, PGAM1, ENO1, GLS, NDUFA1, CYBA, TPI1, ATP5F1E, ACO1, MT-ND6, COX8A, ATP5MG
